Source: Rummagene, which extracts columns of genes from supplementary tables. Genes are given as human symbols even where the study used another organism, and not in the table's order.

Genes (204): SPRED3, GNA11, OSBP2, LETMD1, TRMT2B, GPR173, NUDT10, ZNF689, CACNA1F, DHRS11, RCVRN, EIF2AK4, UTP14A, GLYR1, CDC25B, TMSB15A, IPO5, RRAD, ZNF615, IQSEC2, GLT8D2, CEMIP, LONP2, ZNF529, CASKIN1, CATSPERG, AMFR, FGD1, NIPSNAP1, ULK1, TRIM69, FLRT2, GLB1L2, TTLL12, PRNP, OCRL, COL2A1, SAMD10, RPAIN, DPY19L2, CERS3, ZNF410, SCML2, CLCN7, VRK1, OCEL1, RAP2A, PRC1, MAPK8IP3, PSMC1, CCNP, ANO4, CPT1C, MAP3K10, SMPD3, DET1, CALM3, NPIPA9, HSD11B1L, CDYL2, SLC38A1, CACNA1C, RASL10B, OSBPL8, WDR7, C16orf95, APPBP2, POLRMT, GOT2, RAB40C, RNF6, AKAP11, NOVA2, CCDC91, LYSMD2, PDXK, BMERB1, VPREB3, PABIR2, SLC26A11, CIT, RMI2, YIPF2, COCH, ZDHHC22, ZSCAN1, CNIH2, NT5DC3, NARS2, NANP, LSM14B, TVP23B, NAPA, SNAP29, SACK1D, LANCL3, ZSCAN29, NONO, ATF5, RNF215, RWDD2B, MPHOSPH8, MAP2K5, ZNF544, ZNF626, SOX1, STRN4, MAGEC3, ZNF653, TUBB3, RYR1, MATK, THOC5, TDRD12, NDRG3, SLC37A1, ABAT, LRFN3, MEAK7, PANX2, USP11, ADARB1, MBTPS2, DRG1, PPP1R13B, RPTOR, GGA3, GNG2, IGLON5, TOMM40, VPS33B, SEH1L, ELK1, SMIM17, OTUB2, MAST3, SPOP, IRGQ, PLXDC1, ZNF875, OLFM4, RAB15, TXNRD1, MISP, HDHD2, TNPO2, DEDD2, GJD2, AKAP10, CITED1, AFF2, CLUL1, AREL1, GRIN2A, TIMM29, XRCC1, KRT23, RNMT, ZNF749, SAFB, C12orf75, IFNAR1, NUMBL, SCARF2, RAB39B, BUB1B, ELAVL3, GNG13, C17orf100, AP2A1, HUNK, FMN1, CRK, LIG4, B3GAT1, METTL2A, RPRML, HDIP1, SLX4, FBXO22, FBXO21, SYNJ1, HPRT1, ALG12, ALKBH6, TASP1, SENP3, SYN1, GALR2, ARHGDIA, RAB12, DNASE1L1, MXRA7, TMTC1, MIEF1, ADGRL1, CCNE1, NLGN4X, BCAS3, HCN4, GPR68, GARIN5A, CMIP, ZNF512B
Column: elife-70779-fig8-data2.xlsx-Raw_enrichment_results-Unnamed_1058
Caption: of the adjusted p-value of each term. See also Figure 8—source data 1 and **Figure 8—source data 2**  Enrichment results of the genes in the consensus module (colored ‘turquoise’)

Genes (204): GNPTAB, NHSL2, NOMO3, PLPPR3, AKAP8, SLC2A11, PNMA8A, TMEM35A, SHBG, CACNA1I, LONP1, ZNF473, ZNF829, STK24, TSPYL2, RPA1, FAHD1, ZNF526, TMOD2, NDUFAF5, GRIK1, CLIP3, GPHN, PABPC1L2B, GALC, HSP90B1, IQSEC3, PFKM, PCDH20, CALM1, ARHGAP44, FAM161B, ATP6AP2, ZNF653, FBXO31, ATF7IP2, ZNF41, ZFR2, MAGED2, RYR1, ACYP1, INPP5J, KPNB1, EGLN2, BICDL1, TXNDC16, FAM117A, MESP1, IPO5, TLK2, ZNF569, BCAS3, IRS2, CENPN, DSN1, JMJD6, HSD11B1L, SNN, PORCN, PITPNM3, PEG3, ZSCAN18, STOML1, CTIF, NIPSNAP1, GDE1, RAB3D, TMEM186, KICS2, FKRP, FTCD, AMIGO2, ASB7, CFAP119, TENM4, TMEM63C, TUBGCP4, CELF5, DENND6B, MLST8, TSHZ3, PIK3R2, FAR2, ENDOV, GPRASP2, KLHL22, MAPK8IP3, SACK1G, MOV10L1, RTBDN, CHRM5, SYNE4, HNRNPL, B3GAT1, PDK3, GATD3, ZNF630, DISP2, TLNRD1, IFNAR1, MCTS2, FAAP24, SLC23A2, FGD1, GDI1, N4BP1, NAGPA, PPP2R1A, NUAK1, NPEPPS, CACNA1H, PUS1, ZSWIM9, LRRC4B, GRB2, MAGED4B, TIMM29, TMEM266, ASGR1, STRN3, OSBP2, NETO2, CDKL5, SS18L1, EID3, SYT1, PPP1R3F, ZNF66, SORD, PGBDF, SLC25A14, IRGQ, NEDD4L, TUNAR, AP5S1, NF2, UTP14A, CACNB1, CDK8, ESCO1, DEF8, VSIG10L, VN1R1, RALBP1, PLD3, TMLHE, ST8SIA3, BCL11B, TDRD9, SV2B, BUB1B, FGF22, NOS1, RNF157, ADCY9, BAIAP2, KCNC3, AFF2, ZFP90, CSRNP2, MAFG, CDH8, NUDT21, CES4A, B4GAT1, TCEA2, RHBDL1, LYPD5, CD99L2, CCDC88C, ST8SIA2, ERVK3-1, CAPRIN2, GGN, WDR4, SLC7A4, GART, CDIN1, MPPED1, PABIR2, PTPRT, HAP1, ADCYAP1, ACACA, PSPC1, MIS18A, ECSIT, KIAA0513, BABAM1, F7, ENOX1, AP2A1, STS, TTC9B, NOS2, DACT3, EIF4ENIF1, FKBP4, WIZ, FGF13, CLPTM1, RNMT, TXNRD1, CDH13
Column: elife-70779-fig8-data2.xlsx-Raw_enrichment_results-Unnamed_1059
Caption: of the adjusted p-value of each term. See also Figure 8—source data 1 and **Figure 8—source data 2**  Enrichment results of the genes in the consensus module (colored ‘turquoise’)

Genes (206): ASPG, CCDC47, ZNF430, ZNF519, NGB, SRSF6, GSE1, HUNK, GLT8D2, TBKBP1, ITFG1, SHANK3, ANKRD42, LOC102724200, SLC41A2, CDH13, GABRQ, STK24, GRP, CLIP3, LEO1, SLC9A5, SPATA7, PEAK1, ZNF222, GGNBP2, SERP2, ATF5, TXNDC11, PSPN, KIAA0753, PALM, RPS6KA5, STARD5, NEDD4L, ZNF584, LONP1, MACROD2, PORCN, ZSCAN22, RTL5, LANCL3, FZR1, ZNF441, DDA1, SYN1, ANKRD27, RAB35, BLCAP, PABPC1L2A, WDR24, WIZ, ERC1, AP1M1, STAC2, HRH3, MEIS2, U2AF1, CABP7, ATCAY, SPRY3, LPIN2, EID3, FARSA, CDH3, DRG1, UBE2O, PGBD4, NUDT10, FGD1, ZNF382, POLR3B, ST8SIA2, EVPL, GRIN2D, WASF3, ARHGEF7, SPATC1L, GALNT9, METTL2A, KLK7, ACLY, ZNF304, FAHD1, NMRK2, TADA2A, DUOX2, XKR7, POU6F1, SULT4A1, TSPYL2, SLC25A14, URB1, KSR2, ZNF223, IGF1, TBC1D25, GLCE, IQSEC3, TMEM191C, RNF24, CYP1A1, ZNF845, GPR137C, SLC29A2, TVP23A, CDS2, HCCS, CBLN1, ZNF549, DENND6B, KCNC3, ECSIT, TM9SF2, AP4S1, OPRL1, MESP2, GARIN5A, SLC35D4, ATP1A3, HNRNPL, DCUN1D2, PLPPR2, ELAC2, SKA3, C14orf132, ALG1, TPSB2, AIRE, NF2, NPTX1, MED16, ITGA3, MFSD11, TMEM106C, ESRRB, EIF4ENIF1, LDOC1, CMIP, SPTBN4, RTN4RL1, ARHGAP35, USP51, DENND5B, PGP, IDS, ADSL, TP53BP1, TIMM8A, ZNF570, ARHGAP36, COQ6, CALM3, STRN4, BEAN1, ADORA2A, PISD, ZNF615, TMTC1, CYP46A1, TM2D3, BEX1, REXO5, VAPA, PMM2, HIPK4, TMEM97, CYB561, OGFOD1, KRABD4, SLC5A3, EIF2S1, DYM, DNAJC28, KPNB1, FAM174B, RTL8B, PDHA1, XPOT, ASB8, LIN7A, MAGEH1, MBTPS1, GSK3A, FBXL19, MYADML2, PVALEF, TRIP11, LRP3, B9D1, FBXO27, KLHDC4, SYNGR3, EFNB3, RAB3A, SMARCA4, PI4KA, ZNF875, ITFG2, KLHL1, PPP1R37, KNSTRN, MAST1, CORO7, UBL4A, YBX2
Column: elife-70779-fig8-data2.xlsx-Raw_enrichment_results-Unnamed_1060
Caption: of the adjusted p-value of each term. See also Figure 8—source data 1 and **Figure 8—source data 2**  Enrichment results of the genes in the consensus module (colored ‘turquoise’)

Genes (206): LDAF1, KCNH4, FBXL20, SNAP29, URB1, KIF23, LRFN1, HSDL1, ERC1, ELAVL3, FAM174B, KNSTRN, TDRD12, MAP1A, TXNRD1, PHKB, CABLES2, RFC5, ZNF529, DHRS11, DLGAP1, TMEM179, ZNF653, TM9SF4, MAGED2, CITED1, FAM156A, FARSA, IL17RA, NSDHL, CHIC1, GNPNAT1, HEATR3, LTBP4, ZNF324B, MISP, NMRK2, RPTOR, CMTM1, USP7, NPAS4, NAPG, TMEM229B, CCDC184, NT5DC3, CDIP1, GNS, ARHGAP36, SH3KBP1, CLEC16A, TANGO6, CABP7, WNT5B, WDR13, LIPG, ATP6AP2, TMED8, GH1, SPRED1, NOTUM, SGSM2, EEF2, GAS6, CYTH2, SHF, CAPRIN2, SLC4A8, POLE, PNPLA5, FSCN2, NRIP2, RAB9B, LRRC28, LMAN1L, ZNF584, PRR14L, SLC12A6, R3HDM4, ESCO1, TMEM185A, PPFIA2, BAHD1, ZNF69, NPIPA7, NPAS1, ZNF772, ARL2BP, DUSP14, ADRA1D, FGF9, ZC3H7A, GPI, LOC102724594, GRP, LGMN, MAPK6, COL2A1, ZNF610, BBC3, GTPBP3, MGAT5B, ZNF331, PCCA, ZNF793, LOC122526780, SIRT4, UBQLN2, FKRP, CHGB, G6PD, ZNF441, YWHAH, ZFY, NOPCHAP1, UBE2I, EPS15L1, NUAK1, GSKIP, SYNJ1, ZNF774, NNAT, LRRC4B, ZNF223, DLG2, COX10, VMA12, SLC25A41, MEIOB, ERICH6B, IRF2BPL, SP6, SRP54, NKPD1, RRP1B, STX1B, RNF152, NEURL4, LIN52, PPP1R9B, RNPS1, AMN1, KLK10, TM9SF2, CDT1, GALR2, NTHL1, TLK2, DOP1B, GART, RMC1, TBKBP1, MXRA7, CFAP410, CHD3, C16orf95, EML1, MAGEC3, TTC8, MLLT1, SGSM1, RTL8C, ZNF285, SBF1, UBE2L3, RIC8B, ARMCX2, GARIN5A, L3MBTL1, FBXL16, NACC1, FBXO27, FLRT3, RNF112, MFSD12, CCDC157, ZNF574, EFL1, SLC25A17, SIPA1L3, PAFAH1B3, FGD1, DACH1, LINGO1, SPIN3, GPR68, ZNF569, DBNDD1, FRMPD4, LRRC36, PDE4C, NECAB2, ARHGDIG, RBFOX1, TEX29, ZNF416, GPR12, SPTBN4, ZNF540, TFE3, SLC9A7, ACE, ZNF714, ZNF630, EIF4ENIF1, STK26, ACR
Column: elife-70779-fig8-data2.xlsx-Raw_enrichment_results-Unnamed_1061
Caption: of the adjusted p-value of each term. See also Figure 8—source data 1 and **Figure 8—source data 2**  Enrichment results of the genes in the consensus module (colored ‘turquoise’)

Genes (205): PELI3, HSP90B1, ZNF878, MYO5B, PRR19, CD99L2, CBLN1, IER2, ZNF570, RNF215, PISD, CACNG4, LIAT1, ZNF132, METTL22, MRPL10, PNMA6A, SOX1, ZNF653, TCP10L, RASGRP1, EVL, MAP7D2, PFKM, NPAS1, TOX3, STK26, ZIK1, RBM11, CIAPIN1, SCN8A, ABCA3, SLC6A15, CCDC157, ARG2, PIP5K1C, HAS3, RNF157, KIF3B, IKBKG, SYNDIG1L, IFNAR1, ZNF324, ZNF229, TTC39C, LTBP4, INSM2, PCSK2, DUSP14, CHAMP1, MED26, SIPA1L3, UTY, KISS1R, LRRC49, PDCD2L, CPEB1, PKD1, COASY, MAP1S, ZNF540, PCSK1N, SAMD15, TK1, YPEL1, PGAP6, BBC3, ZNF154, TOX2, RAC3, PRNP, AKAIN1, NPIPA9, GNAL, TNFRSF11A, PRPS2, RMI2, SUCLA2, PORCN, CBFA2T3, TBC1D30, SPIN3, TBC1D3L, SYNGR3, ZNF668, CYB561, BMP4, DBP, TNK1, BEX5, SARM1, RHNO1, CHRNA4, MYADM, NALCN, SYTL2, PNPLA3, SLC25A23, GJD2, DENND5B, SPIN2B, ADAD2, SLC47A1, DHPS, KLK5, HSDL1, CHGA, MAGED2, ASPDH, UNC45A, CRYM, ECSIT, RPUSD2, RNF152, CCDC88C, CHAF1B, AZU1, MNT, DPF1, MGRN1, NEXMIF, TIMM50, KLK7, XYLT2, SELENOV, CIPC, DEPDC5, ABTB3, FBXO31, NUMBL, PPIP5K1, GNG13, GRK3, ZBTB7A, NEUROD2, VRK1, ARHGDIA, MED31, L3MBTL2, GATC, KCNAB3, TMEM185A, TDP1, ZNF493, MAPK8IP2, ZNF382, ZNF541, CCDC120, SLC35E1, BAIAP2, WSB2, PGAM5, C12orf75, HSD11B2, BAIAP3, JMJD6, RAD23A, USP12, FBXL14, SUMO3, RMC1, USP51, CPLX3, TRMT6, POLR3B, FAAP24, PDXK, LRFN1, BICD1, SLC30A4, WNT5B, CDK16, SMIM10L2B, PRR15L, HPRT1, GPR173, PLCXD1, SSBP4, PWWP3B, LRRC28, P2RX6, RLIM, CEP170B, RSL1D1, LYSMD4, HAPSTR1, PSPN, HS3ST3B1, KANSL2, MZT1, EID3, IDH3A, BAHD1, TMEM121B, VSTM2L, SACS, PCCA, DEDD2, GNB5, IGLON5, CMTM4, SLC38A8, BLOC1S3, CCDC47, LARGE1
Column: elife-70779-fig8-data2.xlsx-Raw_enrichment_results-Unnamed_1062
Caption: of the adjusted p-value of each term. See also Figure 8—source data 1 and **Figure 8—source data 2**  Enrichment results of the genes in the consensus module (colored ‘turquoise’)

Genes (201): NUDT15, LYSMD4, CA11, GRIN2A, TSPAN9, CRB3, GATD3, C17orf100, SHANK3, PRPSAP1, RAB26, NTS, RDH11, F7, PABIR2, MEIS3, TUBA8, RCCD1, EGLN2, CDKN3, THAP10, YWHAH, MYO5A, KLF5, EEF2K, ULK3, MAFG, DPP3, ZNF286A, PVALEF, ZNF567, GSPT1, EPB41L3, NUMBL, RASL11A, BFSP1, LTBP2, IER2, HAS1, GEMIN4, MOAP1, FBXL14, AMN1, SELENOV, PIGQ, RPGRIP1L, SPIN2B, ZSWIM9, FBXW9, ACE, USP11, TJP3, CCNF, FGF14, ME3, HPS4, PRKCG, TAF4B, FITM2, ZNF441, PARP2, GLYR1, SP6, MPPE1, RNF128, CIC, RAD51, EBP, ASB8, EVL, ZNF208, NFE2L1, SYNJ1, CDIN1, CLTRN, ZNF324B, AKAP10, AHSA1, C20orf203, EIF1AX, C12orf75, DPF1, SOCS7, ANKRD29, CTXN2, NUAK1, ARSG, POLR2E, TAOK3, ASMT, ZBTB45, CKMT1B, DKC1, SEC14L6, SIM2, AHNAK2, DUS1L, SEC14L4, PRDM4, TMSB4Y, NTHL1, LRTM2, ADAD2, ATP8A2, RAP1GAP2, PGS1, ANKRD24, KLK10, GLT8D2, HEATR3, GH1, PVR, TRIP11, GABRQ, BMP2, ZXDB, ALOX12B, BBC3, DEGS2, TMEM38A, WDR45, DYRK1B, MGAT5B, DNAJA4, JPH3, DNM1L, TSPAN19, MEAK7, CCDC32, ELL, NIP7, CACNB3, ATP6V0D1, CDH7, WIF1, GPI, NRIP1, ANKLE2, PNMA6F, MARK4, FIGNL2, CA7, RPS6KA6, RASD2, RALGAPA1, ZNF180, TTI1, SAMM50, SNN, MAPK1, USP51, CPNE7, ZNF587B, TMEM145, NEXMIF, SLC23A2, DHPS, NALCN, ARMCX5, DNAJC28, ZCCHC2, LRRC4B, CACNA1G, USP7, POLR2C, NLGN2, PRSS8, PRR14L, MED26, TSPYL2, PSMC1, CERS3, RIC8B, ZNF530, KCNQ2, PSMD3, USP25, SLC25A41, MLX, CABP1, ADARB1, MBD1, HSFX1, ZDHHC22, SLC7A4, SPINT2, SLC35A2, CREB3L3, CACNA1H, UNKL, GPR179, ZNF30, RANGAP1, INSL3, FSIP1, AP3B2, HS6ST2, SMIM10L2A, FAAH2, MBTPS1, CACNA1A
Column: elife-70779-fig8-data2.xlsx-Raw_enrichment_results-Unnamed_1063
Caption: of the adjusted p-value of each term. See also Figure 8—source data 1 and **Figure 8—source data 2**  Enrichment results of the genes in the consensus module (colored ‘turquoise’)

Genes (202): PIP4P1, FXYD7, GPC3, TMEM63C, IGLON5, KLHDC4, TXNDC11, AMER1, USB1, EID2B, CBARP, PRRG3, USP22, SLC35G6, ZNF829, ZXDB, EPOP, TRPM2, MEIS2, ZC3H7B, WASF3, CA10, UNC119, TIMM22, REX1BD, PNPO, GRIP1, POLR3B, TOX3, ACVR1B, ZNF134, RTL6, PDCD2L, ZNF69, GCH1, ARSL, CASKIN1, ALOXE3, RTTN, ZFR2, NOTUM, ATP2B3, GRIN2D, SSTR2, CTCF, CNKSR2, ATF7IP2, SHD, ASB7, PGS1, UCHL3, MSL1, BRMS1L, B9D2, FASN, TXNRD1, POLR3F, GPRASP1, ADPRHL1, ZNF324, FTO, SPINT2, SERINC3, PAFAH1B3, UBR7, RETREG3, AP1S2, RAB40C, NSDHL, ARHGAP28, AFG3L2, CES4A, CDH2, TEDC2, TERF2, WFDC1, TMX3, OTUD5, AREL1, ZSCAN1, P2RX5, WSCD2, MBD2, UBE2O, TTC19, TPTE2, EEF1A2, FGF14, DUT, SYT3, YARS2, PPM1F, ZNF878, NRSN2, ZSWIM4, GPR176, CRABP1, KCNN1, NR2E3, CACNG8, VSTM2B, LRTM2, DNMT3B, POLR1G, SLC32A1, ARPP19, CALM1, CACNG2, HLCS, CERS3, IQSEC2, YBX2, UBE2Z, CACNG7, BRCC3, CHODL, SIPA1L3, SUDS3, FSCN2, ZNF546, TUBB4A, KDM5D, RND1, SPATA2L, HNRNPL, SHISA9, SOCS7, CDS2, ALKBH1, FLT3, DEPDC5, EIF4ENIF1, DEGS2, KITLG, RAD51, TBC1D25, PRC1, FUT1, MEIS3, UNC119B, ABTB3, PRMT8, USP10, ZDHHC15, NUAK1, JAG2, FRMPD3, NAALAD2, RPP25, CCDC184, PKD1, UBE2I, SLC5A3, HAPSTR1, PITPNB, RTL8B, CACNA1A, PRSS36, TNPO2, CLCN7, SLC8A2, FNDC3A, SLC35E4, LGMN, HSDL1, TOMM40, ZNF41, ACR, PVR, MAGIX, CKMT1A, TM2D3, CHM, ACTN1, GCHFR, SLC25A23, TTC39C, DGCR6, TEX30, MEGF8, HOMER2, EGLN2, FHL1, GDE1, NAGPA, SYN3, ZNF630, ZDHHC24, PPP2R1A, PSMC4, OCEL1, TIMP2, BICD1, CACNA1C, POLR3E, RGS9, UBQLN2, WARS1, DNAJC28, PCBP3, TMX4, KCNH6
Column: elife-70779-fig8-data2.xlsx-Raw_enrichment_results-Unnamed_1064
Caption: of the adjusted p-value of each term. See also Figure 8—source data 1 and **Figure 8—source data 2**  Enrichment results of the genes in the consensus module (colored ‘turquoise’)

Genes (206): ZNF570, NECAB3, CYGB, MPHOSPH8, TOM1L1, ASB12, WDR7, HES7, SCAMP5, SENP8, FGF13, CARMIL2, BTBD1, TUBG1, TRIM72, ADAMTS5, ARHGEF9, BAIAP3, RHOV, SYP, NUDT14, VPS33B, SLC7A1, NCAM2, ALG1, SPIRE2, DCUN1D2, PKIG, PSMC4, SRRM4, PNMA3, ARHGDIG, ACYP1, STS, FBXO31, CYTH2, ZBTB45, ABR, RHBDL1, ZNF610, MAPK8IP3, CACNG8, GPR12, KANSL2, WDHD1, ASMT, ARHGDIA, GCHFR, STMN3, CANT1, DOK6, CHGA, SPIN2B, DIAPH2, PKP2, SLC9A5, GNAO1, FOXRED2, TRIB3, CRB3, PRDM4, CDR2, ZNF546, FTSJ1, NEURL4, WDR25, GALK2, EFNB2, UNC79, SPRED1, ABHD8, SLC8A2, DESI1, FGD1, SEC23A, PDZD4, CACNG4, MYZAP, BCR, NEFH, NRXN3, RTBDN, ACTR5, ZNF551, CBLN2, ZNF649, MAP3K10, GART, DHPS, RIC8B, KCTD17, MLST8, POLR3B, EID3, GPRASP2, CTU2, PLCB1, GABRQ, FKBP11, NOB1, SHANK1, TIMP2, ZNF563, DOP1B, PGK1, ZNF280B, SEC23B, PHOSPHO1, HPRT1, GTSE1, CDADC1, RPGRIP1L, NOS2, ZC3H7A, PARP11, ADGRL1, KLHL34, TRMT6, LMO7, FBXO27, TEKT5, GRIN2A, CD226, CTSF, POLR2A, SYAP1, RAC3, MBOAT7, PIP4K2B, CNFN, TEX30, SART3, DPF1, TTC7B, KCNN1, ATP1A3, YWHAH, CACNA1C, CCDC47, FSD1, PCSK1N, RAB39B, YEATS4, RTL8C, CHORDC1, DGCR2, OSBP2, TNFSF9, FXYD7, FOSB, EPOP, CENPV, TM2D3, CABYR, COL6A1, ASB7, DHDH, NUDT4, CATSPERG, SEH1L, RAPGEFL1, PRR19, HAS1, FKBP4, ZSCAN18, EFNA2, CSNK1D, ZNF219, EIF2AK4, KPTN, DNM1L, HTR2C, CHRNA5, PIGS, KCND1, PALM3, TAMALIN, CLPTM1, PWWP3A, MEAK7, CAMKK1, UPK1A, ZNF630, PTPRM, RAB26, WARS1, DYRK1A, ZC4H2, IGSF5, WDR76, NGB, MAST3, THUMPD1, C19orf12, COG1, B4GALT6, GALNT16, MMP15, SUMO3, PRR15L, CYP2A6, MRTFB, TBC1D24, SPPL3, ATCAY, TMEM59L
Column: elife-70779-fig8-data2.xlsx-Raw_enrichment_results-Unnamed_1065
Caption: of the adjusted p-value of each term. See also Figure 8—source data 1 and **Figure 8—source data 2**  Enrichment results of the genes in the consensus module (colored ‘turquoise’)

Genes (209): NALF1, PKP2, CIT, AMFR, FTO, GTPBP3, NF2, MBOAT7, RFPL2, ESRRB, DNAJC5, PGAP6, CRIP2, KCNK15, MAP3K10, ZNF546, SLC35A2, NMRK2, LASP1, SYN3, NHS, PSPC1, JPH3, NR4A1, LHB, PPP1R3F, PNMA6F, CCNP, USP12, CBX8, SLC1A6, CSNK2A1, KCNJ6, SART3, PGP, EXOSC6, KIF21A, RWDD2B, PRKACA, SCN4A, CFAP20, WDR24, SMIM10L2B, IL13RA2, TMED8, GNAZ, PPP2R1A, C12orf43, ZNF540, NAA20, PABIR2, PORCN, APC2, CORO1C, ALDOC, ZNF521, ZFP92, KPTN, RIC8B, DMKN, RYR1, GEMIN7, BEGAIN, PPP1R37, KATNAL1, KIAA0513, ZNF544, PCP4, PIP4K2B, GRIPAP1, RAB37, PVALB, NLGN2, TUBG2, RTTN, LRFN1, TRAPPC6B, TM6SF1, CACNB3, ATP6V0C, REXO5, CHRNA3, KLHL26, MXRA7, SLX9, PHLDB3, CASKIN1, NLK, TCF25, SUPT16H, PARD6A, LRRC36, ZNF287, NOPCHAP1, VAMP2, MRPL42, ARSL, WIPF2, RAB12, DTWD1, PYDC1, EIF4ENIF1, MAGEC3, UNKL, MAST3, RPS6KA5, CDT1, KPNA3, TRIM69, MAP1LC3A, ZXDB, SREBF2, SSTR3, ABTB3, LENG9, RTN2, GGN, SYNGR3, DRG1, PSMD12, ASB2, ST8SIA3, BMP2, PARP6, MPND, ZNF615, ZFY, TMEM145, PAK5, VSTM5, APOOL, TVP23A, CYP2A7, MAGED2, CD226, DHPS, AR, APP, CCND2, SHROOM2, NAPA, SACK1D, KLK5, MAFG, HS3ST2, TM2D3, NFE2L1, FBXO22, RSL1D1, RNMT, ZNF28, RAB40C, MAST1, DUS1L, FBXW9, FKBP4, FOXK2, MCOLN1, DNASE1L1, CCNE1, KCNMB4, AMER1, ATP2A3, SLC39A9, MYCBP2, TUBB4A, ALDH1A2, CCDC87, SENP3, CANT1, SLC43A2, SV2B, PIK3R2, SLC2A11, BAHD1, WDR25, PTCHD1, CALR, GAREM1, PCDH19, USP10, NTN4, GPRASP3, TSLIG3B, SPATC1L, CHAF1B, NETO1, GAS6, RBFOX1, ARF3, FBXO34, MOAP1, PROSER3, SPINT2, SEL1L, EFNB2, RHOV, SEPTIN5, NOMO1, COX11, LMTK3, CERK, ZNF671, VPS18, ZNF574, ZCCHC3, ITFG2, NXPH3, FTSJ1
Column: elife-70779-fig8-data2.xlsx-Raw_enrichment_results-Unnamed_1066
Caption: of the adjusted p-value of each term. See also Figure 8—source data 1 and **Figure 8—source data 2**  Enrichment results of the genes in the consensus module (colored ‘turquoise’)

Genes (204): NRSN2, RIMS4, GNAO1, MC1R, SPRED3, CCR10, TNPO2, ELL, GCAT, ZBTB7A, SLITRK4, NETO1, CAMSAP3, ADORA2A, PCNT, FBXW9, CLEC16A, MLST8, FBXO33, OPA3, PROSER3, CSTF2, DEDD2, SKA3, RND1, PTPRR, ABTB3, CCT8, CABP7, FASN, C12orf75, SAMD10, TEDC1, ZNF610, PIGQ, LILRB5, CDT1, RILP, OBI1, RTL8B, ZSWIM9, CHM, FAM222B, SRXN1, ZNF468, NOTUM, TIGAR, ACOT9, SIM2, CHAC1, PNCK, TMEM97, SULT2B1, NTHL1, UBXN6, NALF1, ESCO1, KLK10, PIK3R2, ATP6AP1, NAPA, FLRT2, LIG4, UBE3B, ZNF780B, ZNF843, RBFOX3, KCNN1, RAB2B, TAF4B, IRF2BPL, KRT222, JMJD6, ARMC7, TIPE1, NLRP2, CORO1C, TFE3, GSPT1, HNRNPL, LARGE1, ADARB1, NRIP2, ASXL3, DLEU7, NTN4, HSD11B2, ITFG2, METTL22, TSHZ3, PDXDC1, RALBP1, TIMM50, PLD3, ABCD2, INSM1, GNB1L, PLK5, PORCN, PRDM15, KRT86, LIN7B, KCTD17, TBC1D25, GFOD2, IGSF5, CSNK2A2, RORA, CBX4, KPNA2, FARSA, SPTBN2, TAFA5, MEGF8, FXR2, SORD, LASP1, ZFP92, PFAS, GPR68, CHAMP1, PANX1, PJA1, OTUB2, TMX4, CBFA2T3, KIF21A, RTTN, ANKEF1, TTC9B, ZSCAN22, PDPK1, AARS1, UBE2G1, ARHGDIG, RAB40B, RASGRP1, GABPB1, WNT10B, NKPD1, ZNF407, CAMKK2, TOP1, UBE2Z, UBE2L5, AKAP8, PLEKHD1, WDR24, LDAF1, POLR2A, MAGEH1, ADGRL1, SPOP, DLK1, EARS2, B9D2, USP27X, GGT7, RAD23A, SMIM10L2A, RAI2, BICDL1, NPHS1, CLCN4, CCDC144A, KCNN4, PISD, GSE1, BCR, RAB40A, WDR44, TNFSF9, ASB12, HOMER3, UBR7, SIPA1L3, ZSCAN2, PIM2, PLXDC1, NUDT21, RASGRF1, PRDM4, HLF, RNPS1, RPUSD2, VPS18, TMEM266, SAMD15, PPP1R37, RASL11A, TNFRSF13C, CLCN7, CELF6, ZNF587B, FBXL16, GGN, LRRC37A3, ADAMTS5, AMER1, AMDHD1, NEDD4L, SLC35F4, ST8SIA2, KIAA0513
Column: elife-70779-fig8-data2.xlsx-Raw_enrichment_results-Unnamed_1067
Caption: of the adjusted p-value of each term. See also Figure 8—source data 1 and **Figure 8—source data 2**  Enrichment results of the genes in the consensus module (colored ‘turquoise’)

Genes (204): TOP6BL, ASB12, RNF215, TRIB3, PRR14L, TBC1D16, PCBP3, FOXRED2, ANKRD27, GDI1, RAB35, OGFOD1, CBFA2T3, TMED3, TNPO2, RTL10, SHBG, HLCS, SPIN2B, PRDM4, TCEA2, GP6, RASD2, ZNF780A, NACC1, KCTD1, FAM117A, HSPH1, ZNF814, BMERB1, NAPG, YWHAB, GNG13, AHSA1, DUOX2, CNTNAP1, C19orf73, DDX24, RAB40C, LASP1NB, TUBB3, SSTR3, NUAK1, UBFD1, ABCD2, FSIP1, FLOT2, ATP2B3, RTF1, CBX8, AMFR, RAD51, LYPD5, FBXL16, KRT81, PARP2, NALF2, NIPA2, LNX2, CIPC, BLOC1S3, ZNF845, SHISA9, ALG12, DMXL2, RPA1, FGF13, GALR1, TOX4, GINS3, ATP6V0D1, RNASEH2B, CBLN2, CHAC1, PLCB1, RMI2, PKD1, ARMH4, VPREB3, PCP4, PGP, TLN2, ARIH1, THAP11, NRIP2, GRP, MCOLN1, MFSD11, TCF20, CACNG5, ELK3, FAM174B, MAPK8IP3, HCCS, AMDHD1, CCDC120, CNFN, GIT2, RANGRF, CLEC4G, UPB1, ZNF592, SPHK2, ABAT, GALR3, CCDC177, SCRT2, ARMCX1, NKPD1, KRT17, SAFB, ZNF528, SENP3, RHNO1, CSNK1D, ARSG, PTPRT, NOL4, IL34, LRFN5, NPHS1, SNAP25, DPF1, ZSWIM9, MMP24OS, RAB3A, GPR83, ZNF132, PGAP6, ZNF526, CCDC88C, DDX3Y, AKAP8, TBC1D25, IRS2, FAABTP, JPT1, RTL1, REX1BD, RYR1, WIZ, FGF9, RTBDN, WSCD2, PIK3R2, AFF2, PDZD4, LTBP4, SLC2A13, REXO1, SEMA6B, SLC37A1, LENG9, UNC79, FKBP11, PLD6, IGLON5, CCNP, QPCTL, TIAM1, FERRY3, PEAK1, KIRREL2, ZC4H2, CREB3L3, C16orf95, OTUD5, CSNK1G2, NAPB, CLCN5, RNF34, RMC1, DDN, ATP1A3, TMEM121B, ZNF778, MMD, ABCA3, PHOSPHO1, SPNS2, SELENOV, HEMK2, RINL, TBCD, RAC3, CACNB1, TMEM143, NDFIP2, CRYM, GALC, PCDH19, SCML2, RTL8C, PCSK1N, PTGR3, SVOP, SLC5A2, EIF2S3, SARM1, ZG16B, ZCCHC12, SLC25A42, CALR, ZNF28
Column: elife-70779-fig8-data2.xlsx-Raw_enrichment_results-Unnamed_1068
Caption: of the adjusted p-value of each term. See also Figure 8—source data 1 and **Figure 8—source data 2**  Enrichment results of the genes in the consensus module (colored ‘turquoise’)

Genes (205): ANKRD54, OPRL1, SEC14L6, RAB11FIP3, CACNA1H, NUDT21, KRT8, RBM23, CBX4, GP6, PCSK1N, MINAR1, ZDHHC22, KCND1, GPR176, ZMYM3, EGLN2, KLF16, TRIP11, MYH10, ABCC1, SHF, MMP24, TMEM186, ARHGEF7, WSCD2, POLR3B, RDH13, TIPE1, NOG, TIMM50, QTGAL, SACS, INTS6, ASB2, MSL3, FLYWCH1, SYNGR4, CDH2, TSPAN9, CSTF2, GCHFR, PPP4R4, TMEM59L, PLD3, CCNF, TRHDE, GRIK5, SLC2A13, DMWD, DYNLT3, ARL2BP, TPM1, ARVCF, L3MBTL1, EDC4, TASP1, ARMCX3, NETO1, CIC, DCTN5, FOXK2, SMIM10L2A, PDE4C, HSP90AA1, KAT7, CNTN1, KCNG2, TTC8, RHNO1, GATC, PLXDC1, GNAL, CAMSAP3, LYSMD2, GRIN2D, ZNF28, HSD11B1L, ZC4H2, CCT8, MDGA2, PRR36, RNF152, ARF3, FAHD1, SNN, FAAH2, EFNB3, FLT3, WDR4, UBL4A, ALPK3, KDM2B, MAP3K10, DUS1L, GNG13, LDOC1, FXR2, PGS1, RSPO4, EPS15L1, PSMD12, FLCN, ZSCAN1, ZNF180, IDS, ATP2A2, IDH3A, HAP1, DYRK1A, MYADM, ELK3, SPINT2, DBP, ITPKA, ZCCHC18, SLITRK1, CDK17, ZNF778, PIWIL4, STAC2, ELFN2, MAST1, KCNS1, NCAN, CAPN12, FRMPD4, BTBD2, KRABD5, UTY, KLHL33, DHRS13, B3GLCT, VAC14, IER2, RAB3A, GFOD2, KIRREL2, TUBGCP5, GDI1, SLC35A2, SYNE4, PAK5, RTN4RL1, RHBDL1, RAD51AP1, ZNF468, NPTX1, PVALB, TDRD12, MYBBP1A, VSIG10L, MAGIX, PEX26, SART3, RAD23A, EID2B, NUDT10, MARK4, SLC8A3, LRRC28, GALR1, RTBDN, PDZD9, SYT12, CDKL5, DEPDC5, RNPS1, COL6A1, PGRMC1, PDZD4, PHLDB3, BLOC1S3, MRTFB, ZNF324B, BBS4, URB1, DACT1, ANKRD24, AR, MAPRE2, WIZ, SLC17A7, CHP1, DLG3, RAB26, CSNK2A1, SGSM1, GRB2, PRDM15, RHEBL1, COG1, GOT2, ANKRD29, NXPH3, ALKBH1, DEF8, PANX2, FBXO31, BECN1, UBE3B, CPNE7, APMAP, FOXRED2, RRP7A
Column: elife-70779-fig8-data2.xlsx-Raw_enrichment_results-Unnamed_1069
Caption: of the adjusted p-value of each term. See also Figure 8—source data 1 and **Figure 8—source data 2**  Enrichment results of the genes in the consensus module (colored ‘turquoise’)

Genes (201): SLC30A4, HAPLN4, PDXP, ANKEF1, ARNT2, TDP1, KCNJ14, ALOX15, CSNK1G2, TIMP2, ENTPD6, SPOP, DGKE, MEIOB, PMM2, SPRED3, KREMEN2, PRMT8, LTK, TXNDC11, WNT10B, KRT18, MAGEL2, NRXN3, RHOF, GIT2, TNFRSF11A, B9D2, CASKIN1, RHOV, CPNE7, HNRNPL, CYTH2, EID2B, CCDC120, RAB37, SART3, SEZ6, FRY, WFDC2, CDH8, PTGES3L, LRRK2, MACROD2, SHBG, TUNAR, DBNDD1, PIP4P1, PVR, TCP10L, ATP7B, CLEC4G, SLC35A2, ITGA3, DAAM1, FANCA, ANAPC7, MYPOP, ZXDB, HCN4, TUBA8, PRPS2, TRMT2B, EXOC3L2, B4GALT6, EIF3L, TFF3, EIF2AK4, RCVRN, AP3D1, TANGO2, TMOD2, GRIK1, ATXN7L3B, ZNF267, PACSIN2, ADCYAP1, TOX2, RAI1, TTC39C, OTUB2, POLR1G, RTF1, FBXL20, PKNOX1, SESN3, MED6, PHLPP2, SHD, PIGQ, PRMT5, EVPL, ALKBH6, L1CAM, PPP2R1A, SH3KBP1, CA11, PRKCG, TPSB2, PALM3, TSPAN9, PPHLN1, NACC1, EEF2K, DNAAF2, PRMT1, DDX28, TBC1D16, CPAP, SSBP4, KCNG2, ZSCAN18, SLC35E4, FARSA, ABCA3, DENND6B, MAGEC3, TMEM185A, LONP1, NUDT11, RAB40B, HERC1, ZNF845, DKC1, ACLY, SLC66A2, ZCCHC3, UPF3B, PPP1R3F, PPP1R12C, LGMN, TMEM63C, GRK3, CACNB1, CHD3, INO80C, SLC9A6, SLC35E1, NTRK3, JPH3, PTGR3, PJA1, ZNF839, HIPK4, ZNF575, ARSG, MTUS2, CABP1, TMSB4Y, SLITRK5, GCAT, NDUFA9, PIM2, LRFN3, CORO1C, DNAJA4, LYSMD4, AP1M1, CX3CL1, TUBA1B, DYRK1B, RADX, TEDC2, GPATCH1, YWHAH, UNC119, TEX29, TINCR, RBM12, GRK2, LOC102724594, NHSL2, CHP2, HOMER3, NONO, TGFBR3L, PDE4C, PCNT, BEX5, RPTOR, CACNA1H, WDR24, FAM110A, PAFAH1B3, DPH1, APAF1, CHMP1B, DEDD2, FASN, TMEM74B, G6PD, RIC8B, OGFOD1, NOMO3, CCNP, ATP6AP2, THAP11, PARN, ZNF468, CDK17, SLC37A1
Column: elife-70779-fig8-data2.xlsx-Raw_enrichment_results-Unnamed_1070
Caption: of the adjusted p-value of each term. See also Figure 8—source data 1 and **Figure 8—source data 2**  Enrichment results of the genes in the consensus module (colored ‘turquoise’)

Genes (200): U2AF1, PDK2, SLC7A1, DOC2B, ELL, AKAP1, ZNF219, NGB, PSMC1, PSMC4, MED26, GALR1, PIM2, TULP2, SYT5, CDH7, SYP, CTXN2, ZNF529, ZNF526, SEL1L, CACNG8, ESRP2, ANKS1B, CRABP1, STAC2, PKMYT1, UNC119B, COG1, SYN3, BUB1B, EPS15L1, ATP1A3, JPT1, SLC39A6, GALR3, MARK4, ZNF610, PRMT8, ACOT8, PRKACA, MPP1, FOSB, HAPSTR1, EFNB3, CNTN1, PARP11, NALF2, CPT1C, PPP4R4, CASK, MAMLD1, MLST8, DZIP1, IER2, MAPK6, DLGAP4, ITPKA, NHSL2, BEAN1, SYNE4, ARHGEF9, SLC25A41, KL, POLR3E, GALNT8, XRCC1, SOX1, SNAP25, KLHDC4, FANCA, DDN, TRAPPC2, NPTN, SYNGR3, NRSN2, FSD1, TIMM8A, CORO1C, SLITRK4, GDAP1L1, GAREM1, ALDOC, VPS35, FAM117A, VPS18, GSPT2, TMSB15A, KLHDC2, CEMIP, PRR36, APAF1, SLC66A2, MYADM, PRPS1, GPN3, IL17RA, TRAF3, TBC1D24, FBXO27, BAIAP2, OSBP2, ATP2A2, PRICKLE1, PKNOX1, ABTB3, FOXK2, CDH24, CALR, CHGA, CSNK1G1, SGSH, ERVK3-1, DET1, RPAP1, NACC1, SLC16A8, PRPH, CTXN1, TMEM74B, MAP7D2, LMTK3, ATP8A2, RTL5, ZNF385C, TM6SF2, SAFB, DYRK1B, SIRPB1, TMEM145, ALG11, RYR1, GID4, SPIRE2, RAB40C, ANKRD54, SLC37A1, TBCD, SYNJ1, FBXL16, LPIN2, ZNF821, UBE3B, CCNF, C1GALT1C1, JKAMP, CANT1, USP27X, OTUD5, EDC4, TTC9, SSBP4, NOVA2, GIT1, BCL7A, TOMM40, AFG3L2, ATP6AP1, GLTPD2, NUP93, SUGP2, IKBKG, RUNDC1, NEUROD2, MIS18A, NOMO1, TPSB2, SPTBN4, CERS3, GAS7, KCNAB3, CYTH2, NDN, ADNP2, CNTN5, CABYR, TMEM191B, PYGB, CIAPIN1, CCDC188, TTLL1, KCNC2, GALR2, FGF13, RINL, SEZ6L, ANKRD13D, UBE2I, PRKCB, SPRYD3, BTBD2, C14orf132, SBF1, JSRP1, ZNF845, NRIP1, ZC3H7A, PCSK2, SGSM2, LRP3
Column: elife-70779-fig8-data2.xlsx-Raw_enrichment_results-Unnamed_1071
Caption: of the adjusted p-value of each term. See also Figure 8—source data 1 and **Figure 8—source data 2**  Enrichment results of the genes in the consensus module (colored ‘turquoise’)

Genes (208): RRP1B, ELAVL1, DLG3, TMEM38A, FBXL20, ATP6V0C, MAPK8IP2, LTK, SLC26A11, SULT2B1, DDX28, SYAP1, AP1S2, NPIPA7, NUDT11, BCL2L10, GGA3, IFNAR1, TUNAR, LDOC1, SIX4, CLDN6, PRDM4, RNF43, SPPL3, CEP76, ASXL3, DGCR6, OPA3, KCNJ4, MED26, KCNG2, AMN, GPI, HSD11B1L, CACNA1A, YJEFN3, MCAT, KCNN4, RASGRF1, RSL1D1, RHEBL1, C2CD4C, RBFA, PARP11, QTGAL, NDRG3, PNMA8B, TBCD, GNG13, MOCOS, WDR4, XIAP, INPP5J, ASPHD2, PEX26, PDXDC1, GNG7, GSK3A, ZNF546, PIF1, ARL4D, TTPAL, DUT, MN1, ISM1, CHD3, KAT7, MOAP1, GIT2, LRFN1, PSMC4, ASB7, ZNF106, RTL5, ELL, IER2, RAD23A, ZNF331, PPP6R1, PRKCG, KCNA1, U2AF1, RHBDL1, CD276, OTUD5, ARL2BP, TRPC6, MESP1, UBE2I, FAM216A, ANAPC7, AKAIN1, GALC, GSKIP, TCF25, BAIAP3, ARMC6, ANKRD54, SIRPA, NTHL1, TLNRD1, TRIB3, MEGF8, ERCC2, ARMCX1, DISP2, NUMBL, SUPT16H, MINK1, PVALEF, HDIP1, F7, ANKS1B, TOM1, PSMD7, ADPRHL1, TMX3, CTSA, UBL4A, CLIP3, AP3D1, ALOX12B, CCND2, PPHLN1, CLPTM1, ZNF845, FAM222B, SPATS2, MAGED4B, SLC25A23, DKC1, RNF6, HNRNPL, ZNF574, TMED8, UBL3, AMER1, BRCC3, MNT, DRG2, MAMLD1, FKBP1A, SCO1, CKAP2, BLTP3B, EGLN2, NANP, GPRASP1, SLC7A8, LIAT1, FBXO27, B3GNT4, OSBPL8, PABPC1L2B, PGP, MAB21L1, CACNG3, CORO6, TCP10L, SCARF2, EIF3L, PPP1CA, PGAP3, MPND, TFE3, IGFBP6, BRSK1, MBOAT7, SNRPN, ADGRL1, GRIN2A, CALM1, CMTM1, PRRG3, SPHK2, MAP3K9, SCAF1, CDK16, CHAC1, NCAM2, SAMD14, ZNF521, MBTPS2, CTU2, ZNF829, RNF157, KATNB1, CDKL1, TEDC2, LARGE1, SVOP, SLC16A8, CDR2, RAB37, AP2A1, ZSCAN22, POLR3F, REX1BD, HS6ST3, SPIRE2, CACNA1F, CBX8, SLC7A6, KCNH4, PUS7L, TGFBR3L, RTL9
Column: elife-70779-fig8-data2.xlsx-Raw_enrichment_results-Unnamed_1072
Caption: of the adjusted p-value of each term. See also Figure 8—source data 1 and **Figure 8—source data 2**  Enrichment results of the genes in the consensus module (colored ‘turquoise’)

Genes (204): LBHD2, QTGAL, KLHL22, ADAMTS10, UBR7, FAM156A, NEUROD2, FLOT2, PDCD2L, PKD1, RAI2, ATF7IP2, GPN3, FHOD3, KCNH3, OXGR1, C12orf43, CILP2, KCNA5, PDXK, PRICKLE1, ZMYM3, MTFMT, ATL1, GSPT1, ZSWIM4, NPIPA9, MC1R, PITPNB, ZNF584, MTMR4, ESRP2, SNURF, TIGAR, TIMM50, TTLL12, TUBA1B, TCF25, EFCAB5, VPS33A, DUSP3, LRFN1, PSMD3, QPCTL, TMEM117, GRB2, SNAPC2, TASP1, RBBP9, IER2, PKNOX1, VRK1, BICDL2, DNAJC28, SART3, WDR24, IFNAR1, TMED3, STARD5, TAF4B, CALM3, USB1, ATP6V0A1, ZNRF1, TUBB4A, GNB5, DRG1, EGLN2, CCDC120, ZNF875, MN1, DOK6, CEP126, CBX4, CLUL1, ZNF335, ADPRM, ATP2A2, TMLHE, INO80C, SYAP1, ZNF546, USP27X, KATNAL1, B9D2, MESP2, BAIAP2L2, DCUN1D2, CITED1, JSRP1, ENDOV, KNSTRN, PPP1R9B, PDYN, PRMT1, CD99L2, SPHK2, DBP, ITGA3, C17orf107, MCTS2, APP, NKPD1, TBC1D24, TM2D3, SUGT1, SPATA7, FADS6, GSPT2, ZNF473, DEDD2, LENG9, SYT1, SLC38A6, C14orf132, DOK4, LRRC57, CDK8, DCLK1, UNKL, SLC16A8, PTCHD1, BAIAP3, ALKBH5, POLR1G, MADCAM1, RGS6, RPAP1, GIT2, G6PD, RAB39B, CACNG8, SLC25A42, MYADM, FBXO27, ZNF529, SIN3B, DSN1, TIPE1, TTC7B, ELK1, VPS53, RNPS1, RRP1B, LYPD5, DNAL4, ADNP2, GABRQ, ALOXE3, COPS2, GPRASP2, PABPC1L2A, ASB12, ACTR6, CMTM4, RASD2, FSCN2, BLTP3B, MAP3K10, GPRASP1, PHLDB3, CSNK2A1, ZKSCAN2, HS3ST2, SHANK3, CDT1, CCND2, MYG1, TFE3, PRPSAP1, SEH1L, SLC66A2, MAGEC3, THOP1, TOM1, RAP1GAP2, PPP1R3E, PRMT7, INSYN1, TUBA8, CACNA1H, NETO2, CIC, DGCR2, IL11, RAB2B, SMARCA1, PPTC7, CHP1, TRPC5, AKAP8, REX1BD, BMERB1, SERINC3, CACNA1A, KCNAB3, SAMD15, ADPRHL1, TMEM38A, PDPK1, LONP1, TBC1D10C, TMEM59L, EPB41L3
Column: elife-70779-fig8-data2.xlsx-Raw_enrichment_results-Unnamed_1073
Caption: of the adjusted p-value of each term. See also Figure 8—source data 1 and **Figure 8—source data 2**  Enrichment results of the genes in the consensus module (colored ‘turquoise’)

Paper: PMC9005191 (part 96 of 167)
